Source: Rummagene, which extracts columns of genes from supplementary tables. Genes are given as human symbols even where the study used another organism, and not in the table's order.

Genes (95): ARAP3 CABP4 CAD CAMK2G CAMK4 CAPN3 CDA CDC42BPG CDK8 CHD1 CHD1L CHN1 CHST7 CIT CLCN5 CNNM3 CPA2 CPQ CRIPTO CTBP2 CTPS1 DPM3 ELF3 F2R FOXF2 GATA5 GBX1 GLIS2 GNB1 GRIA3 HCK HDAC5 HEXIM2 HIP1R HMMR HOXA10 HOXC11 HPCA IPPK IRX6 KCNA10 KCNMB1 KDM2A KIF4A KLF11 LRRC38 MAP3K19 MARVELD3 MASP2 MERTK MMP27 MTHFD1L MTIF2 MTMR7 MTTP MYO1E NOD2 NQO2 NRP1 P2RX5 PCGF2 PCSK9 PEX3 PIAS1 PKD2 PSMC6 PSTK PTPN6 PTPRR RABEP2 RAPGEF2 RASAL3 RBPJ RBPJL RPS3 RPS6KA6 SCNN1G SESTD1 SF1 SLC25A28 SLC6A5 SS18 STUB1 SVIL THPO TMC2 TRADD TRIM69 TRPM7 UBE2QL1 VASH2 XPO5 ZNF366 ZNF599 ZNF692
Column: 12864_2024_10508_MOESM4_ESM.xlsx-Sheet1-Unnamed_216

Genes (96): ACTN4 ARF3 CABS1 CALB1 CAMK4 CAMKK1 CAPN5 CDC34 CDC7 CDK9 CHD1L CHD2 CHN2 CHST8 CKM CLCN6 CNNM4 CPA4 CREB1 CTNNB1 CTPS2 DPP4 DTX3L ELF4 F8 FOXI1 GATA6 GBX2 GLIS3 GNB2 GRIA4 HDAC6 HIPK1 HM13 HMX1 HOXA13 HOXC4 HSPB7 HYAL2 IRAK2 ISL1 KCNA2 KCNMB2 KDM3A KIF5A KLF12 LRRC3C MAP3K2 MATN1 MAVS MET MMP28 MTMR8 MTPAP MVB12B MYO19 MYO9B NR0B1 NR1D1 NSF P2RX6 PCLAF PDE6D PIAS2 PKD2L1 PTPN7 PTPRS QRSL1 RAB10 RAPGEF6 RASGEF1A RBPJL REL RETNLB RPS6KB1 RUNX2 SEC61A1 SH2B1 SH3PXD2A SLBP SLC28A1 SLC6A6 SS18L1 SYN1 TG TIMP1 TMC3 TPI1 TRIM17 TRIM7 TRPM8 UBE2R2 WASHC1 YIPF1 ZNF614 ZNF891
Column: 12864_2024_10508_MOESM4_ESM.xlsx-Sheet1-Unnamed_217

Genes (94): AKAP8 ARF4 CABYR CALB2 CAMKK1 CAMKK2 CAPN6 CDC42 CDK1 CDKL1 CDKN2A CHD2 CHD5 CHST9 CIT CKMT2 CLCN7 COASY CPA6 CREB3L3 CTNNBL1 DAPK1 DUS2 ECT2L ELF5 FABP4 FOXI2 GATAD2A GCM1 GNB4 GRHL1 GRID1 HDX HIPK2 HMX2 HNF1A HOXA2 HOXD1 HSPH1 ISL2 ITIH1 ITK KCNA3 KCNMB3 KDM4B KIF5B KLF13 LRRC8A MAP3K20 MATN2 MEF2A MINK1 MMP7 MTMR9 MTUS2 MYO10 MYO1E NAV2 NHERF4 NR0B2 NR1D2 P2RX7 PDX1 PITX1 PKD2L2 PTPRH PTPRT QTRT2 RAB12 RASA1 RASGEF1C REL RELA RPS6KB2 RXRA SCG2 SH3PXD2B SHANK1 SLC10A1 SLC28A2 SLC6A8 SLIRP SS18L2 SYNE2 TGFA TMC5 TNFSF11 TRAF6 TRIM71 TRPV1 TSNARE1 UBE2W WHAMM ZNF692
Column: 12864_2024_10508_MOESM4_ESM.xlsx-Sheet1-Unnamed_218

Genes (94): ARF5 ATF2 CACNA1C CALML4 CAMKK2 CAPN7 CARS2 CDC42BPA CDK10 CDKL2 CHD5 CHD6 CHSY1 CKS2 CLCN3 CLK1 COQ8A CPB1 CREBZF CTTNBP2NL DAPK2 ECT2L EDA ELK3 FADD FOXI3 GATAD2B GCM2 GPI GRHL2 GRID2 HELT HIPK3 HMX3 HOGA1 HOXA3 HOXD3 HTT ITIH3 ITPK1 JDP2 KCNA4 KCNMB4 KDM4C KIF5C KLF14 LRRC8B MAP3K21 MATN3 MKNK1 MLKL MMP8 MUS81 MYH9 MYO1E MYO9B NAV3 NR1H2 NSF PAK2 PANX1 PELP1 PHACTR1 PITX2 PPP3CC PTPRU RAB14 RAD17 RASA2 RASGRF1 RELA RFX5 RNGTT RPS6KC1 SDR16C5 SEMA3C SKP1 SLC10A2 SLC28A3 SLC7A5 SNAP91 SNRNP70 SSBP3 SYNE3 TGFB2 TMC7 TNFSF13 TRPV2 TXNIP UBE2Z UBQLN2 UFL1 ZNF207 ZNF891
Column: 12864_2024_10508_MOESM4_ESM.xlsx-Sheet1-Unnamed_219

Genes (94): ABRAXAS1 ARF6 BBS2 CACNA1D CALN1 CAPN8 CARS2 CASK CDC42BPG CDK12 CDKL3 CHD6 CHD7 CHSY3 CLCF1 CLCN4 CLK2 CPB2 CPS1 CRKL CUL1 DAPK3 EDN1 EED ELL2 FOXJ1 GBX1 GFI1 GPIHBP1 GRHL3 GRIK1 HES1 HK1 HNF1A HOXB1 HPGDS HSF2 IFT74 ITIH4 ITPKC JUN KCNA5 KCNN2 KDM5A KIF6 KLF15 LRRC38 LRRC8C MAP3K3 MATN4 MKNK2 MMP9 MSH2 MYO1G MYOD1 N4BP1 NAV2 NHERF2 NKIRAS1 NR1H4 NUMA1 PARD6G PER1 PEX5L PHACTR2 POLR1E PSEN1 PTPRZ1 RAB15 RAD50 RASA4B RASGRF2 RFX5 RFX6 RPAP2 RPS6KL1 SACK1B SEMA3E SETD1A SLC10A4 SLC30A1 SLC7A8 SNCA SNRPC SUB1 SYNPO TGFB3 TMEM150C TNFSF13B TRPV3 UBB UBE3A UHRF1 VAMP2
Column: 12864_2024_10508_MOESM4_ESM.xlsx-Sheet1-Unnamed_220

Genes (94): AGBL5 ARG1 BCL10 CACNA1E CALR3 CAPN9 CASK CASTOR1 CDC7 CDK13 CDKL4 CHD7 CHD9 CHUK CLCN5 CLEC12A CLPB CPD CRLF3 CSF1R CUL2 DARS2 EDN2 EEF1B2 EMX1 FAP FOXJ3 GBX2 GLI1 GPSM2 GRIK2 GSC HES5 HK2 HNF1B HOXB13 HPS1 IFT81 IKZF3 JAK1 KCNA6 KCNIP3 KCNN3 KDM5B KIF7 KLF2 LRRC3C LRRC8D MAP3K4 MCC MLKL MSN MYOF MYOM1 MYSM1 N4BP2 NAV3 NKIRAS2 NR1I2 OCLN PARN PHACTR3 PHC2 PIEZO1 POU1F1 PXYLP1 RAB17 RAD51 RASAL1 RASGRP1 RFX6 RFXANK RYR1 SACM1L SBK1 SEMA3G SETD3 SLC11A1 SLC30A2 SLC8A1 SNAP23 SNX1 SRSF1 SUPT20H SYNPO2 THPO TMEM266 TMEM37 TNFSF4 TRPV4 UBE2L3 UBE3B VPS11 ZNF451
Column: 12864_2024_10508_MOESM4_ESM.xlsx-Sheet1-Unnamed_221

Genes (94): ARG2 B9D2 BRD8 CACNA1F CAMKK2 CAPNS1 CASR CBR3 CDK1 CDK14 CDKL5 CHD9 CHDH CIT CLCN6 CLEC12B CLPX CPE CRMP1 CSK CUL3 DCAKD EED EGF EMX2 FASLG FOXK1 GCM1 GLI2 GRB10 GRIK3 GSC2 HES6 HNF4G HOXB2 HPS4 HUNK IFT88 IKZF5 JAK2 KCNAB1 KCNN4 KDM5C KDM6A KIFC1 KLF3 MAGT1 MAP3K7 MCFD2 MCOLN2 MMD2 MVP MYOM3 NAALAD2 NAPEPLD NCF1 NKIRAS1 NR2C1 NRAS OLIG2 PARP1 PHC3 PI3 PIEZO2 POU4F1 RAB19 RAD51B RASAL2 RASGRP2 RFXANK RORB RYR2 SAMHD1 SEMA4A SGK1 SIK1 SLC12A1 SLC30A3 SLC8A2 SNX10 SPSB2 SRSF5 SSU72 SUPT3H SYNPO2L TIMP1 TMEM37 TMEM63A TRH TSPOAP1 UBE2T UBE3C VPS18 ZNF598
Column: 12864_2024_10508_MOESM4_ESM.xlsx-Sheet1-Unnamed_222

Genes (92): ARHGAP9 BLOC1S2 BRMS1 CACNA1S CAPN11 CASP1 CASTOR1 CBR4 CDK10 CDK15 CENPE CHDH CHEK1 CKAP5 CLCN7 CLPX CMPK1 CPM CRYAB CSNK1A1 CUL4B DCLK1 EEF1B2 EGFR EN1 FBLN1 FOXL1 GCM2 GLI3 GRIK4 GSN GSX1 HESX1 HOXA1 HOXC11 HSD11B1 IDNK INO80 INSM1 JAK3 KCNAB2 KCNQ1 KDM7A KLF10 KLF4 MAP3K8 MCOLN2 MCOLN3 MCTP1 MTOR MYCN NAA60 NAPSA NCEH1 NCF4 NKIRAS2 NR2C2 NSF OSBP PAX6 PHF13 PIF1 PKD1 PPARA RAB1A RAD51D RASAL3 RASGRP3 RORB RREB1 RYR3 SEMA4F SGK2 SGPP1 SIN3A SLC12A2 SLC30A4 SLC8A3 SNX11 SRRT SUPT5H SUPT7L TIMM50 TLN1 TMEM63A TMEM63B TNFSF11 TSHB UBE3D UNC80 VTI1A WRAP53
Column: 12864_2024_10508_MOESM4_ESM.xlsx-Sheet1-Unnamed_223

Genes (90): ABCB8 ARIH1 BRSK1 CAD CALR CAPN12 CASP10 CAT CCT6A CDK12 CDK16 CFAP45 CHEK1 CHORDC1 CKM CLK1 CNBD2 COL28A1 CPN1 CRYBA2 CSNK1D CUL5 DCLK2 EFNA5 EID1 EN2 FBN1 FOXM1 GFI1 GLIS1 GRIN2A GSX2 GTPBP4 HEY1 HOXA10 HOXC4 HSD17B1 IGF1R INSM2 JAKMIP1 KCNB1 KCNQ3 KLF11 KLF5 KLHL27 KMT2A MAP3K9 MCOLN3 MCTP2 MCU MUSK MYOC NAGA NCSTN NDST2 NF1 NR2E3 NRAS NUDT13 OSTF1 PDGFRB PHF21A PINX1 PKD2 PPARD RAB20 RAD54B RASGRP3 RCC1L RREB1 RUNX1 SCN10A SEMA4G SGPP2 SIK1 SIRT1 SLC12A4 SLC30A5 SLC8B1 SNX12 STAP2 TADA1 THOC2 TLN2 TMEM63B TMEM63C TNFSF13 TSLP UBE4A VTI1B
Column: 12864_2024_10508_MOESM4_ESM.xlsx-Sheet1-Unnamed_224

Genes (90): ARL1 ASIC3 CALB1 CAPN13 CASP14 CBR3 CCT6B CDK13 CDK18 CFTR CHD4 CHORDC1 CHST15 CKMT2 CLK2 CNNM1 COL6A3 CPNE3 CRYBB2 CSNK1G1 CXCR4 DCLK3 DNAI7 EGF EIF2B1 ENO1 FCN2 FOXN1 GLI1 GLIS2 GRIN2B GTF2B GUF1 HEY2 HOXA13 HOXD1 HSD17B4 IKBIP IQGAP2 IRF1 KCNB2 KCNQ5 KDR KLF12 KLF6 KMT2B MAP4K2 MCU MCUB MEGF6 MYLK MYOM1 NDP NDST3 NFE2L1 NLN NR2F2 NSF NUDT15 PAG1 PFKFB2 PHF8 PKD2L1 PKIA PPARGC1A RAB21 RAD54L RGCC RGL1 RUNX1 RUNX2 SCN11A SEMA5B SIK3 SIRT2 SLC12A5 SLC30A7 SLC9A1 SMPD1 SNX13 STX1A TADA2A TMEM201 TMEM63C TNFSF13B TPCN1 TUT1 UBE4B UTS2 WWC1
Column: 12864_2024_10508_MOESM4_ESM.xlsx-Sheet1-Unnamed_225

Genes (90): ARL11 CACNA1G CALB2 CAPN14 CASP2 CBR4 CCDC61 CCT8 CDK14 CDK19 CHD1 CHST15 CHUK CLK1 CLPB CNNM2 COL7A1 CPO CRYL1 CSNK1G2 CYB5A DCAF1 DDR2 EGFR EIF2B2 EOMES FCRL6 FOXN2 GLI2 GLIS3 GRIN3A GTF2IRD1 H1-8 HEYL HOXA2 HOXD3 HSPB8 IKBKB IQGAP3 IRF2 KCNC1 KCNS3 KIT KLF13 KLF7 L3MBTL2 MAP4K3 MCUB MELK MIP MYLK2 MYOM2 NECTIN1 NEIL3 NINJ1 NPEPL1 NR3C1 NUDT13 NUDT16 PAWR PGAM1 PKD2L2 PKIB PKNOX1 PPARGC1B RAB22A RARS2 RGL2 RGS1 RUNX2 SATB2 SCN1A SEMA6A SLC12A6 SLC30A8 SLC30A9 SLC9A2 SLK SMPD3 SNX14 TADA2B TMSB10 TNFSF4 TONSL TPCN1 TPCN2 UBOX5 UPF3A UTS2B WWC2
Column: 12864_2024_10508_MOESM4_ESM.xlsx-Sheet1-Unnamed_226

Genes (91): ARL13A CACNB3 CALML4 CAPN15 CASP3 CCDC88A CCT6A CCT8L2 CDK15 CDK20 CHD1L CHUK CIT CLK2 CLPX CNNM3 COLEC10 CPPED1 CRYZ CSNK1G3 CYFIP1 DDRGK1 DDX1 EIF2B1 EIF2B3 EP300 FEM1A FOXN3 GLI3 GRHL1 GSDMD GTF3A HHEX HOXA3 HSF2 ID1 IKBKE IRF4 ITGB1 KCNC2 KCNU1 KLF14 KLF8 KSR1 L3MBTL3 LRRC43 MACROH2A1 MAP4K4 MFSD2A MGP MYLK4 NALCN NBEA NECTIN3 NME1 NME4 NPEPPS NR3C2 NUDT15 NUDT5 PAX6 PITPNM1 PKIG POLA1 PRDM16 PSEN1 RAB23 RBBP8 RGP1 RGS10 SATB2 SCN2B SEMA7A SIX1 SLC12A7 SLC31A1 SLC9A3 SMAD2 SMG1 SMPDL3A SNX15 TAF15 TMSB15A TPCN2 TRH TRPA1 TRPC4AP UBR1 VEGFA WWC3 XPO5
Column: 12864_2024_10508_MOESM4_ESM.xlsx-Sheet1-Unnamed_227

Genes (90): ARL13B CACNG6 CALN1 CAPN2 CASP8 CCSAP CCT6B CD22 CDK16 CDK5 CHD2 CIT CKM CLOCK CMPK1 CNNM4 CORT CPQ CSF1 CSNK2A2 CYFIP2 DDX10 DLL1 EIF2B2 EIF2B4 EPAS1 FEM1B FOXN4 GLIS1 GRHL2 HCLS1 HCN1 HIC2 HOXB1 ID4 IKZF1 ILKAP IRF5 JAKMIP1 KCNC3 KCNV1 KLF15 KSR2 LACC1 LEF1 MACROH2A1 MAP4K5 MICU1 MYO3B NBEAL2 NEUROG1 NMUR2 NOTUM NPC1 NR4A2 NRDC NUDT16 NUDT7 OAZ3 PDE2A PITPNM2 PLCE1 POLG PRDM5 RAB26 RECQL5 RGS1 RGS12 RYR1 SCN3A SFRP2 SIX1 SIX2 SLC12A8 SLC31A2 SLC61A1 SLC9A4 SMAD3 SMPDL3B SNRK SNX16 TAF9 TMSB15B TRPA1 TRPM2 TSHB UBR2 USE1 VEGFC XK
Column: 12864_2024_10508_MOESM4_ESM.xlsx-Sheet1-Unnamed_228

Genes (90): ARL14 CALR3 CAPN3 CAT CCT5 CCT8 CD34 CDK18 CDK6 CHD5 CHRNA2 CKM CKMT2 CLYBL CNNM1 COASY COX17 CPVL CSF1R CTPS1 CYLD DDX11 EGR2 EIF2B3 EIF2B5 ERBB4 FER FOXO1 GLIS2 GRHL3 HAND2 HCN2 HDAC6 HIF1A HOXB13 IDE IKZF2 INSR IRF6 JAKMIP2 KCNC4 KCNV2 KLF2 LACTB2 LATS2 LHX2 MAPK1 MICU2 MIP NBR1 NEK1 NFS1 NPC1L1 NR4A3 NRIP2 NT5C1A NUDT5 NUDT8 ORAI2 PDZK1 PIWIL1 PLEKHG1 POLR1A PPP1R12C PRKCB RAB27A REV3L RGS10 RGS2 RYR2 SCN3B SIX2 SIX4 SLC13A1 SLC34A2 SLC9A6 SMAD4 SNX17 SPEG SPX SSH1 TBL1XR1 TMSB4X TRPM2 TRPM3 TSLP UBR3 VAMP1 VEGFD YKT6
Column: 12864_2024_10508_MOESM4_ESM.xlsx-Sheet1-Unnamed_229

Genes (87): ARL15 CAMKK2 CAPN8 CCR1 CCT8L2 CDC34 CDK19 CDK7 CEP57 CHD6 CHRNA3 CKMT2 CLCN3 CMPK1 CNNM2 COQ8A COX6A1 CPXM2 CSK CTPS2 DAAM1 DDX18 EIF2B4 ELMO1 ERCC3 FERMT1 FOXO3 GATA1 GLIS3 GSC HCN3 HDAC1 HELB HIVEP1 HOXB2 IDH1 IKZF3 INSRR IRF7 JAKMIP3 KCND1 KLF3 LANCL1 LMTK2 MAPK10 MICU3 MMGT1 NEDD9 NEK10 NOG NPC2 NR5A1 NT5C2 NUDT16 NUDT7 NUDT9 ORAI3 PICK1 PJA2 PLEKHG3 POLR2B PPP1R42 PRKDC RAB27B REXO2 RGS12 RGS4 RYR3 SCN4A SIX4 SLC13A2 SLC38A2 SLC9A7 SMAD1 SMARCA4 SNX18 SRPK2 SSH3 STC1 TCERG1 TNNC1 TRPM3 TRPM8 UBR4 UTS2 VIP ZZEF1
Column: 12864_2024_10508_MOESM4_ESM.xlsx-Sheet1-Unnamed_230

Genes (85): AIMP2 ARL2 CAPN11 CAPN9 CCT6A CD81 CDC42 CDK20 CDK8 CEP57L1 CHD7 CHRNB2 CLCN3 CLCN4 CMPK2 CNNM3 CPAMD8 CPS1 CPZ CSRP3 DAAM2 DAPK1 DDX20 EIF2B5 ELMOD1 ERCC4 FERMT2 FOXO4 GRHL1 GSC2 GTF2A1 HCN4 HDAC5 HIP1 HIVEP2 HOXB8 IKBKB IKZF5 IP6K1 IRF8 JMY KCND2 KLF4 LAP3 MAPK15 MMP13 MRS2 NEFH NEK11 NOS2 NR1H4 NR5A2 NT5C3A NUDT8 NUGGC OMA1 OTOP1 PKD1 PLEKHG5 POLR3A PRDX5 PROX1 RAB28 RFC1 RGS2 RGS6 SCN10A SCN5A SLC13A3 SLC38A4 SLC9A9 SMAD1 SMAD2 SMARCB1 SNX19 STC2 STK10 STYX TCERG1L TNNC2 TRPM8 TRPV1 UBR5 UTS2B WNT1
Column: 12864_2024_10508_MOESM4_ESM.xlsx-Sheet1-Unnamed_231

Genes (86): AKAP5 ARL3 CAPN12 CAPNS1 CCT6B CDA CDC42BPA CDK5 CDK9 CGN CHD9 CLCN4 CLCN5 CMTR2 CNGA4 CNNM4 CRB2 CRCP CRYL1 CTH DAB2IP DAPK2 DDX21 ELMO1 ELMOD2 ERF FERMT3 FOXO6 GRHL2 GSX1 HAND1 HDAC6 HIP1R HLF HOXC11 HPX IKBKG INSM1 IP6K2 IRF9 KATNA1 KCND3 KLF5 LIG3 MAPK3 MMRN1 NALCN NEK2 NEK6 NPM1 NR2F2 NR6A1 NT5DC1 NUDT9 NVL OTOP2 OTUB2 PKD2 PKP2 PLEKHG6 POU4F1 PRPF6 RAB29 RFC2 RGS4 RGS7 RNH1 SCN11A SCN7A SLC15A1 SLC38A5 SLC9B2 SMAD2 SMAD3 SMARCD3 SNX2 STK11 SYNJ1 TAL1 TDRD3 TNNI3 TRPV1 TRPV4 UBR7 VEGFA WNT10A
Column: 12864_2024_10508_MOESM4_ESM.xlsx-Sheet1-Unnamed_232

Genes (86): AP1G2 ARL4A CAPN13 CAPS CCT8 CDC34 CDC42BPG CDK6 CDKL1 CHDH CLCN5 CLCN6 CNOT4 COASY CREBBP CRIM1 CRIPTO CRYZ CTNNA1 DACT1 DAPK3 DDX23 DDX24 DNM2 ELMOD1 ELMOD3 ERG FES FOXP1 GRHL3 GSX2 HDX HMBOX1 HMGA1 HNF4A HOXC4 HTR3A IKZF3 INSM2 IP6K3 IRX1 KATNAL1 KCNE1 KLF6 LIN28A MAPK4 MYL1 NEK3 NEK9 NIPA1 NPR3 NR3C1 NSD1 NT5DC3 NUGGC OLA1 OTOP3 OTUD1 PLCG1 PLEKHA1 POT1 POU4F2 PRRX1 RAB2A RFC3 RGS6 RGS8 RPL37 SCN1A SCN8A SLC15A2 SLC39A10 SLC9C1 SMAD3 SMAD4 SMARCE1 SNX20 STK17A SYNJ2 TFB2M TNNT2 TRPV4 TSPOAP1 UHRF2 VEGFC WNT16
Column: 12864_2024_10508_MOESM4_ESM.xlsx-Sheet1-Unnamed_233

Genes (86): AP1M2 ARL4C CAPN14 CAPS2 CD38 CDC42 CDC7 CDK7 CDKL2 CHEK1 CLCN6 CLCN7 COASY CPS1 CRELD2 CRLF1 CSF1R CTPS1 DACT2 DARS2 DDX25 DRG1 ELMOD2 ELP3 ERH FGA FOXP2 GRIK5 GSC GTF2B HELT HMGN1 HMX1 HOXD1 HTR3B IL10 IPMK IRF1 IRX2 KATNAL2 KCNE2 KEAP1 KLF7 LIN28B MAPK6 MYL10 NEK5 NELL1 NIPAL1 NQO2 NR5A1 NSMCE2 NT5E NVL OPA1 OTUD3 P2RX1 PLCG2 PLEKHA2 PPARGC1A PPP1R12A PTPRT RAB30 RFC4 RGS7 RGS9 RPS7 SCN2B SCN9A SLC15A4 SLC39A11 SLCO1B3 SMAD4 SNX21 SOST SOX1 STK17B TAB1 TG TGFB1I1 TNNT3 TSPOAP1 VDAC3 VEGFD VPS18 WNT2
Column: 12864_2024_10508_MOESM4_ESM.xlsx-Sheet1-Unnamed_234

Genes (86): AP1S1 ARL4D CAPN15 CAPSL CD5L CDC42BPA CDK1 CDK8 CDKL3 CHORDC1 CLCN7 CLK1 COLGALT2 CRACR2A CSF1R CSK CTPS2 DAPK3 DBI DDX31 ELMOD3 ELP4 EML2 ESR1 FGB FOXP3 GRIN2C GSC2 GTF2IRD1 HES1 HMGN2 HMX2 HOXD3 HVCN1 IL12B IPPK IRF2 IRX3 KATNBL1 KCNE3 KLF8 LATS1 LMCD1 LRRK1 MAPK7 MYL4 NEK6 NELL2 NIPAL2 NR0B1 NR5A2 NT5M OLA1 ORC1 OTUD4 OTUD7A P2RX3 PLEK PLG PPP1R12B PRDM1 PURA RAB31 RFC5 RGS8 RIN2 SCN3A SCNN1A SERPINE1 SLC17A8 SLC39A12 SLCO1C1 SNX22 SOX1 SOX11 SOX17 STK24 TDP1 TGFA THRAP3 TPM2 VDAC3 VIP WDSUB1 WNT2B ZACN
Column: 12864_2024_10508_MOESM4_ESM.xlsx-Sheet1-Unnamed_235

Genes (87): ABCB8 AP2A1 ARL5A CAPN2 CARS2 CDA CDC42BPG CDK10 CDK9 CDKL4 CHST15 CLK1 CLK2 COPE CSF1 CSF1R CSK CSNK1A1 CUBN DBF4B DCAKD DDX3X EPGN ESR2 FAM110C FGF1 FOXP4 GRIN3B GSX1 GTF3A HES5 HMGN3 HMX3 HSF2 IGF1R IL17A IRAK2 IRF4 IRX4 KCNA5 KCNE4 LEF1 LNPEP LONP2 LRRK2 MAPK14 MAPK8 MYL9 NEK7 NIN NIPAL3 NR0B2 NUDT16 NUMA1 OPA1 OTUD5 P2RX4 PAM PIF1 PLXNB3 PPEF2 PPP1R14A PRDM14 PURB RAB33A RGS9 RIN3 RNASEH1 SCN3B SCNN1B SERPINF1 SLC18A1 SLC39A14 SLCO2A1 SNX24 SOX11 SOX12 SP3 STK26 TGFB2 TIGAR TLE4 TPM3 WNT1 WNT3 WSB1 ZACN
Column: 12864_2024_10508_MOESM4_ESM.xlsx-Sheet1-Unnamed_236

Genes (87): ABCB8 AP2S1 ARL5B ASIC3 CAPN3 CASQ1 CDADC1 CDC7 CDK12 CDKL1 CDKL5 CHUK CLK2 CLPB COQ2 CSF2 CSK CSNK1A1 CSNK1D CUL3 DCLK1 DCTN1 DDX42 EPHA7 EPO ESRRB FAM161A FGF12 FOXQ1 GSX2 H1-8 HES6 HMGN5 HNF1A IKZF1 IL17D IRF5 IRX5 ITGAV ITK ITPR3 KCNC1 KCNE5 LHX1 LYN MAPK9 MCM2 MED1 NCALD NEK8 NIPAL4 NOD2 NR2C1 NUDT7 NUP35 ORC1 OTUD6A P2RX5 PAPPA2 PLPP4 PMEPA1 PPP1CC PPP1R14B PRDM15 RAB37 RAD23B RIC1 RNASET2 RP2 SCN4A SCNN1G SLC18A2 SLC39A6 SLCO2B1 SMCR8 SNX25 SOX12 SOX17 SPI1 STK3 TGFB3 TNS2 TOX2 TPM4 WNT10A WNT4 WWP2
Column: 12864_2024_10508_MOESM4_ESM.xlsx-Sheet1-Unnamed_237

Genes (88): APH1A ARL6 ASIC3 CACNA1G CAPN8 CASQ2 CDC14A CDK1 CDK13 CDKL2 CENPE CIT CLPB CLPX COQ3 CSF3 CSNK1A1 CSNK1D CSNK1G1 CYBRD1 DCLK2 DCTN2 DDX43 EPO EPS8L1 ESRRG FGF13 FNTA FOXR1 GTF2B HESX1 HNF1B HNRNPU IKZF2 IL6R IRF6 IRX6 ITPK1 ITPR1 KCNE1 KCNF1 KCNIP2 LHX2 LRRC38 MACROH2A1 MAK MAPKAPK2 MCM3 MED13 NCS1 NEK9 NMUR2 NOX4 NR2F2 NYNRIN OGT OTUD6B P2RX6 PARP1 PIF1 PLPP5 POU3F3 PPP1R12A PPP1R14C PRIMPOL RAB38 RARA RIN2 RNF139 RPS27L SCN5A SEC61A1 SLC1A1 SLC39A8 SLCO4A1 SNX27 SOX17 SOX21 SPINK4 SRI STK32A THPO TNS3 TOX3 TRIOBP WNT16 WNT5A XIAP
Column: 12864_2024_10508_MOESM4_ESM.xlsx-Sheet1-Unnamed_238

Genes (87): ARL8B BAIAP2 CACNA1G CACNB3 CAPN9 CASR CDC14B CDK10 CDK14 CDKL3 CFAP45 CKM CLPX CMPK1 COQ5 CSN2 CSNK1D CSNK1G1 CSNK1G2 CYP2R1 DCLK3 DCUN1D4 DDX47 EPS8L1 EPS8L2 ETS1 FGF14 FOXR2 GABARAP GTF2IRD1 HAND2 HEY1 HNRNPL HP1BP3 IKZF3 IMPA1 IRF7 ISL1 ITPKC ITPR2 KCNG1 KCNJ10 KCNJ11 LRRC3C MAP2K2 MARK1 MCM4 MED30 NECAB1 NIM1K NPM1 NR6A1 OC90 OPA1 ORAI2 OTUD7A P2RX7 PDE2A PLPP4 PMS1 PPARGC1B PPP1R12B PPP1R14D PRKAA2 RAB39A RB1 RIN3 RNMT RPTOR SCN7A SLC10A1 SLC1A2 SLC40A1 SLCO5A1 SNX29 SOX21 SOX30 STAT1 STK32B TFPI2 TIMP1 TP53BP1 TRPM7 UBASH3B WNT2 WNT5B ZNRF1
Column: 12864_2024_10508_MOESM4_ESM.xlsx-Sheet1-Unnamed_239

Genes (88): ARL9 BET1L CACNB3 CACNG6 CAPNS1 CAT CDC42 CDK12 CDK15 CDKL4 CFTR CKMT2 CMPK1 CNBD2 COQ8A CSNK1G1 CSNK1G2 CSNK1G3 CSTB DAAM1 DCUN1D5 DDR2 DDX49 EPS8L2 ERBB3 ETS2 FGF16 FUS GJA1 GTF3A HDAC1 HEY2 HNRNPU HRG IKZF5 INHBB IRF8 ISL2 JAK1 KCNA1 KCNG2 KCNJ13 KCNMA1 LOXL1 LRRC8A MAP2K3 MARK2 MCM6 MED4 NELL1 NLK NR3C1 NRF1 OCRL OPHN1 ORAI3 OTULIN PANX1 PDXK PLPP5 PMS2 PPP1R1A PPP3R1 PRDX3 PRKCB RAB3B RBBP8 RINL RPP25 RUNDC1 SCN8A SLC10A2 SLC1A3 SLC41A1 SLCO6A1 SNX30 SOX30 SOX9 STAT3 STK32C TIMP3 TMEM35A TRIM13 TTLL3 UBLCP1 WNT2B WNT6 ZNRF2
Column: 12864_2024_10508_MOESM4_ESM.xlsx-Sheet1-Unnamed_240

Genes (88): ACP5 ARMC1 CACNG6 CAPS CBFA2T2 CCNT1 CDK13 CDK16 CDKL5 CDKN3 CHD1 CHRNA2 CLCN3 CNBD2 CNGA1 COX10 CSNK1G2 CSNK1G3 CSNK2A2 CTSC DAB2IP DDC DDX1 DDX50 ERBB3 ERBB4 ETV1 FGF18 GABPA HAUS4 HDAC5 HEYL HOXA1 HSD17B12 INPP5F INSM1 IRF9 JAK2 JDP2 KCNA10 KCNG3 KCNK17 KIF11 LOXL3 LRRC8B LRRFIP1 MACROH2A1 MAP2K4 MARK4 MCM8 NELL2 NKX2-1 NPR1 NR4A3 NTRK1 OLAH OPN5 OTOP1 OVCH2 PANX3 PDZRN3 PMS1 PPA1 PPP1R1C PRKACA PRMT6 RAB3C RBPJ RP2 RPP30 SCN9A SEC23A SLC10A4 SLC1A6 SLC41A2 SNX31 SOX9 SP7 STAT5B STK33 TCIRG1 TNFSF11 TRIM14 TWF1 TXNIP WNT3 WNT7A ZNRF3
Column: 12864_2024_10508_MOESM4_ESM.xlsx-Sheet1-Unnamed_241

Genes (89): APEX1 ASAH2 CAPS2 CBFA2T3 CDC42SE2 CDK14 CDK18 CDT1 CEMIP CHD1L CHRNA2 CHRNA3 CLCN4 CNGA1 CNGA2 CPNE3 CSNK1G3 CSNK2A2 CTBP2 CWF19L1 DAPK1 DDT DDX10 DDX52 ERBB4 EREG ETV2 FGF19 GATA2 HAND2 HDAC6 HDGFL3 HHEX HOXA10 HSPA5 INSM2 IRAK2 IRX1 JAK3 JUN KCNA2 KCNG4 KCNK4 KIF12 LOXL4 LRRC8C LYL1 MAP2K5 MAST1 MCM9 NID1 NKX3-1 NPR2 NRP1 NUDT16 OSBP OTOP2 PAFAH2 PAMR1 PEG10 PEX5L PMS2 PPA2 PPP1R2 PRKAG1 PRKAR1A PTF1A RAB40C RBX1 RPP38 RPS6 SCNN1A SEC23B SLC11A1 SLC1A7 SLC41A3 SLC9D1 SNX32 SP7 SPI1 STK35 STK4 TNFSF13 TRIM21 UTRN WFIKKN1 WNT4 WNT7B ZNRF4
Column: 12864_2024_10508_MOESM4_ESM.xlsx-Sheet1-Unnamed_242

Genes (88): ASAP1 CAPSL CBL CDK15 CDK19 CEMIP CENPE CHD2 CHRNA3 CHRNB2 CIB1 CLCN5 CNGA2 CNGA3 CPT1A CSNK2A2 CTDP1 CTPS1 CXCL12 DAPK2 DCPH1 DDX11 DDX20 DDX53 EREG ETAA1 ETV3 FGF20 GATA3 HDAC1 HDGF HIC2 HOOK2 HOXA13 IBSP IRF1 IRX2 ITGA3 JAKMIP1 KCNA3 KCNH1 KCNIP3 KCNK7 KIF13A LPO LRRC8D MAFA MAP2K6 MAST2 MFSD2A NID2 NRK NSF NUDT5 OSBP2 OTOP3 PALD1 PAPLN PGLYRP2 PIEZO1 PKN1 PPA1 PPP1R8 PRKAG2 PRKAR2A PSMC1 PWWP2A RAB43 RELA RPP40 RTKN SCNN1B SFRP2 SLC12A1 SLC23A1 SLC4A10 SNX33 SPI1 SPIC STK36 SUB1 TNFSF13B TOMM20 TRIM24 VASH1 WNT5A WNT8A ZSWIM2
Column: 12864_2024_10508_MOESM4_ESM.xlsx-Sheet1-Unnamed_243

Genes (88): ABCB10 ANAPC11 ASAP2 CARS2 CBLB CDC25B CDK16 CDK20 CDKN2A CES3 CFAP45 CHD5 CHRNB2 CLCA2 CLCN6 CNGA3 CNGB1 CPT2 CTDSP2 CTPS1 CTPS2 CUL4A CXCL13 DAPK3 DDX18 DDX54 ERFE ETV4 EVI5 FGF23 GATA4 HDAC2 HDGFL1 HIF1A HOXA2 IFIH1 IRF2 IRX3 ITGB1 KATNB1 KCNA4 KCNH2 KCNN1 KDR KIF13B KLF10 MAFB MAGT1 MAOA MAP3K1 MAST3 MLH1 NIN NRP1 OSBPL10 P2RX4 PADI2 PAN3 PAPPA PGR PIEZO2 PPA2 PRDX3 PRKAG3 PRKDC PSMC2 PTPN2 RAB5C RAD17 RIGI RNF14 RPS3 RUNDC1 SCNN1G SGSM1 SLC12A2 SLC23A2 SLC4A5 SNX4 SPIC STAT3 STK39 TAF4 TNFSF4 TRIM25 VASH2 WNT5B WNT8B
Column: 12864_2024_10508_MOESM4_ESM.xlsx-Sheet1-Unnamed_244

Genes (87): ABCB6 ARIH2 ASCC3 CASQ1 CCBE1 CDK18 CDK5 CES5A CFTR CHD6 CLCA2 CLCN7 CLIC1 CNGB1 CNGB3 CRAT CTDSP1 CTDSPL CTPS2 CXCL14 DAPK1 DARS2 DCAF12 DDX20 DDX55 DENND1A ETAA1 ETV5 FAM20A FGF3 GATA5 HDAC5 HDX HIVEP1 HOXA3 IRF4 IRX4 IZUMO3 KCNA5 KCNH3 KCNQ4 KIF14 KIF15 KIT KLF11 MAFF MAOB MAP3K11 MASTL MCOLN2 METTL25B MORC2 NINL NRP2 OSBPL11 PAK2 PANK3 PANX1 PAPPA2 PARN PHC2 PKD1 PREB PRKAR1A PRKN PSMC1 PSMC6 RAB6A RAD21 RARG RNF25 SBF2 SEC61A1 SH3BP1 SLC12A4 SLC24A1 SLC4A7 SNX5 STAT3 STAT5B STK4 TAF4B TRH TRIM37 VCL WNT6 WNT9A
Column: 12864_2024_10508_MOESM4_ESM.xlsx-Sheet1-Unnamed_245

Genes (87): ABCB8 ASH1L CASQ2 CBLC CCDC47 CDK19 CDK6 CFAP44 CHD1 CHD7 CLIC1 CLK1 CNGA4 CNGB3 CNNM1 CRCP CTDSPL2 CXCL16 DAPK1 DAPK2 DBI DDX21 DDX56 DENND1B DGCR8 DUSP12 ETV6 EVI5 FAM47E FGF4 GATA6 HDAC6 HELT HIVEP2 HOXB1 IRF5 IRX5 JAM3 KCNA6 KCNH5 KCNS1 KIF16B KIF1A KLF12 KSR1 MAFK MAP3K13 MCOLN3 MDH1 MELK MORC3 NKD1 NTRK1 OSBPL1A PAPSS1 PARD6G PARK7 PDE10A PHC3 PKD1 PKD2 PREX1 PRKAR1B PROX1 PSMC2 RAB10 RAB6B RAD51 RNF6 RSF1 SEC23A SH3PXD2A SLC12A5 SLC1A1 SLC24A2 SLC4A8 SNW1 SNX7 STAT5B STK40 STOX1 TAF7 TRIM62 TSHB VIL1 WNT7A WNT9B
Column: 12864_2024_10508_MOESM4_ESM.xlsx-Sheet1-Unnamed_246

Genes (86): ABCC10 ASNS CASR CBLL1 CCS CDK20 CDK7 CFD CHD1L CHD9 CLK2 CNGA4 CNNM1 CNNM2 CREBBP CTRB2 CXCL2 DAPK2 DAPK3 DCK DDX23 DDX24 DENND5A DLGAP3 DUSP18 EVX1 FAM20A FARP1 FGF6 GBX1 HDX HES1 HLF HOXB13 IRF6 IRX6 JAML KCNAB1 KCNH6 KCNS2 KIF18A KIF22 KLF13 KSR2 MAP3K14 MCU MDH1B MECOM MERTK MORC4 NOTCH2 NTRK2 OSBPL3 PARK7 PARL PDE11A PHF2 PKD2 PKD2L1 PREX2 PRKAR2A PRRG4 PSMC6 RAB12 RAB7A RARA RIGI RORA RTCA SEC23B SH3PXD2B SLC12A6 SLC1A4 SLC24A3 SLC5A2 SNX8 STOX1 STOX2 STRN SYK TAF9 TRIM8 TSLP VILL WNT7B XCL1
Column: 12864_2024_10508_MOESM4_ESM.xlsx-Sheet1-Unnamed_247

Genes (86): ABCC3 ASPA CASTOR1 CBX4 CD248 CDK5 CDK8 CFI CHD2 CHDH CLPB CNNM2 CNNM3 CRLS1 CTSA CXCL8 DAPK3 DARS2 DCLRE1B DDX23 DDX25 DDX59 DENND5B EMILIN1 EVX2 FAM47E FBLN1 FBP2 FGF7 GABRA5 GBX2 HELT HES5 HMBOX1 HOXB2 IRF7 JDP2 KCNAB2 KCNH7 KIF18B KIF23 KLF14 LATS2 MAP3K15 MCOLN1 MCUB ME1 MED12 MET MOV10 NOTCH3 NTRK3 OSBPL5 PARN PARP1 PCSK1 PDE12 PHF8 PKD2L1 PKD2L2 PRKAG2 PRKAR2B PSEN1 RAB10 RAB14 RAB7B RBPJ RPS3 RTCB SESN2 SIPA1 SLC12A7 SLC24A1 SLC24A4 SLC5A3 SNX9 STOX2 TAF1 TAF10 TBX19 TBX20 TRIP4 UTS2 VPS18 WNT8A ZP3
Column: 12864_2024_10508_MOESM4_ESM.xlsx-Sheet1-Unnamed_248

Genes (87): ASS1 ATP13A2 CAT CCL21 CCNB1IP1 CD4 CDK6 CDK9 CFLAR CHD5 CHEK1 CLPX CNNM3 CNNM4 CRNKL1 CTSC CXCL9 DARS2 DBI DCP1A DDX31 DDX6 DERL1 ERCC2 EXO1 FARP1 FBXO5 FGF8 G6PC2 GABRA5 GCM1 GRIK5 HES1 HES6 HMGA1 HOXC11 IRF8 JUN KATNA1 KCNB1 KCNH8 KIF19 KIF24 KLF15 LMTK2 MAP3K19 ME2 MEF2A MFSD2A MINK1 MRE11 NOX5 NPNT NUAK1 OSBPL6 PARP1 PCSK2 PDCD6IP PDE1A PIAS1 PKD2L2 PRF1 PRKAR1A PRKCB PTPN22 RAB12 RAB15 RAB8A RBPJL RPTOR RUVBL1 SGSM1 SIPA1L1 SLC12A8 SLC24A2 SLC24A5 SLC5A5 SPTB TAOK1 TBX19 TBX20 TBX3 TBX6 URI1 UTS2B WASF2 WNT8B
Column: 12864_2024_10508_MOESM4_ESM.xlsx-Sheet1-Unnamed_249

Genes (86): ASTL ATP1A3 CBFA2T2 CCL22 CD93 CDK7 CDKL1 CFTR CHD6 CHORDC1 CMPK1 CNNM4 COASY CROT CTSD CYTH1 DCAKD DCPS DDX3X DDX60 DET1 DTX3 EZH2 FASLG FBXO7 FBXO8 FGFR1 GCM2 GDPD3 GRIK5 GRIN2C HES5 HESX1 HMX1 HOXC4 IRF9 KAT2B KCNB2 KCNH2 KCNJ1 KIF1B KIF27 KLF2 LRRFIP1 MAP3K2 MEF2B MGST2 MKNK1 MMGT1 MSH2 NUAK2 NUCB2 ORAI1 OSBPL7 PARP16 PCSK4 PDE1C PDE2A PIAS2 PPP3CC PRKAR1B PRKCD PSEN1 RAB14 RAB17 RAB27B RAB8B REC8 RUNX2 SAMHD1 SH2D3A SIPA1L2 SLC12A9 SLC24A3 SLC25A12 SLC5A6 SPTBN1 TAOK3 TBX20 TBX21 TBX5 TEAD3 USP16 VEGFA WASF3 WNT9A
Column: 12864_2024_10508_MOESM4_ESM.xlsx-Sheet1-Unnamed_250

Genes (86): ASTN2 ATP2A2 CBFA2T3 CCL25 CDA CDK8 CDKL2 CHD1 CHD7 CHST15 CNBD2 COASY COQ8A CRYBG3 CTSF CYTH4 DCLK1 DCTD DDX42 DGKA DGKD EGR2 FAM111A FBLN1 FBXW7 FEM1C FGG GFI1 GRIN2C GRIN3B HES6 HEY1 HMX2 HOXD1 INPP5J IRX1 KCNC1 KCNIP3 KCNJ11 KIF1C KIF20B KIFC2 KLF3 LYL1 MAP3K20 MEF2D MGST3 MKNK2 MRS2 MSH3 OBSCN OC90 OSBPL8 P2RX2 PAX6 PCSK5 PDE2A PDGFA PIAS4 PRKAR2A PRKG2 PSEN1 RAB15 RAB19 RAB6A RAB9A RELA RHAG RUNX3 SARS2 SH2D3C SIPA1L3 SLC13A1 SLC24A4 SLC25A13 SLC5A7 SPTBN2 TBX21 TBX3 TCF12 TESK1 TMF1 UXT VEGFC WASHC1 WNT9B
Column: 12864_2024_10508_MOESM4_ESM.xlsx-Sheet1-Unnamed_251

Genes (86): ASXL1 ATP6V0C CBL CCL26 CDADC1 CDK9 CDKL3 CHD1L CHD9 CHUK CNGA1 COQ8A CPS1 CS CTSK DAB2IP DCLK2 DCTN2 DDX43 DGKB DGKI ERCC8 FAN1 FBXO8 FETUB FGL1 FRS2 GLI1 GRIN3B HESX1 HEY2 HMX3 HOXD3 INPPL1 IRX2 ITPR3 KCNC2 KCNJ12 KDM6A KIF20A KIFC3 KIT KLF4 MAFA MAP3K21 MEIS1 MICAL3 MLKL MSH6 NALCN OIT3 OSBPL9 PAK2 PCSK6 PDE3A PDE8A PDGFC PIKFYVE PKD1L2 PRKAR2B PRKN RAB17 RAB1A RAB9B RABEP1 REPIN1 RHAG RHBG RUVBL1 SEPSECS SH3BP1 SLC13A2 SLC24A5 SLC25A28 SLC5A8 SLX4 STAM TBX3 TBX5 TCF15 TESK2 VEGFD VGLL2 WASL XCL1 YWHAH
Column: 12864_2024_10508_MOESM4_ESM.xlsx-Sheet1-Unnamed_252

Genes (84): ASXL2 ATP6V0D1 CBLB CD70 CDC42BPA CDKL1 CDKL4 CHD2 CHDH CIT CNGA2 CPS1 CRACR2A CSF1R CTSO DAD1 DCLK3 DCTPP1 DDX47 DGKD DHX36 FANCM FAU FBXW7 FGD1 FGL2 FRS3 GLI2 HEY1 HEYL HNF1A HSF2 IRX3 ITPR3 KCNC3 KCNIP2 KCNJ15 KIF20B KLF10 KLF5 KLHL7 KRIT1 LCK MAFB MAP3K3 MEIS2 MMACHC MMD2 MYH14 NIPA1 OTOF P2RX7 PAK3 PCSK7 PDE3B PDGFRA PDGFRB PITRM1 PRKRIP1 PSTPIP2 RAB19 RAB20 RABL3 RACK1 RERE RHBG RHCE RXRA SETX SH3BP4 SLC13A3 SLC25A4 SLC26A7 SLC5A9 SMAP2 STAM2 TBX5 TCF12 TCF21 TGFBR1 VIP WBP2 WDR1 ZP3
Column: 12864_2024_10508_MOESM4_ESM.xlsx-Sheet1-Unnamed_253

Genes (84): ASXL3 ATP6V1E1 CCBE1 CCL21 CDC42BPG CDKL2 CDKL5 CERS1 CHD5 CHEK1 CKM CNGA3 CRACR2A CSF1R CSGALNACT1 CTSS DBF4 DDR2 DDX21 DDX49 DGKE DHX9 FBXL19 FBXL3 FGD1 FGD2 FIBCD1 GAS6 GLI3 HEY2 HHEX HNF1B IKZF1 IRX4 KCNC4 KCNIP2 KCNJ10 KCNJ16 KIF21A KLF11 KLF6 KMT2A MAFF MAP1A MAP3K4 MEOX1 MOXD1 MTOR MYH15 NIPAL1 OTOL1 PACSIN2 PAK4 PCSK9 PDE4B PDK2 PER1 PML PSD PSPN RAB1A RAB21 RAC1 RAD9A RASA3 RHCE RHCG RNF168 SDR16C5 SH3BP5 SHPRH SLC15A1 SLC25A5 SLC26A8 SLC6A1 SPDYA STOML2 TCF12 TCF15 TCF23 TGFBR2 WDR77 WFIKKN2 WHAMM
Column: 12864_2024_10508_MOESM4_ESM.xlsx-Sheet1-Unnamed_254

Genes (86): ATAD2 CCDC47 CCL22 CDH10 CDKL3 CENPE CHD6 CHI3L1 CKMT2 CNGB1 CNTF CSF1R CSGALNACT2 CSK CUL3 DBF4B DDX1 DDX50 DGKG DIAPH1 FBXO21 FGD2 FGD3 FKBP1B GLIS1 GNB3 HECTD1 HEYL HIC2 HNRNPL IGF1R IKZF2 IRX5 KCND1 KCNJ10 KCNJ13 KCNJ2 KIF21B KLF12 KLF7 KRT1 LETM1 LRRC2 MAFK MAP1LC3A MAP3K7 MESP1 MSMO1 MUSK MYH2 NIPAL2 PACSIN3 PADI1 PAK5 PDE4D PDXK PEPD PFKFB2 POLR1A PSD2 PTN RAB20 RAB22A RAC2 RAPGEF3 RHCG RIGI RNF169 RYR1 SCN1B SETD1A SIPA1 SLC15A2 SLC26A9 SLC28A1 SLC6A11 SMARCA1 SPRY2 STXBP6 TCF15 TCF21 TCF3 TGFBR3 WIPF1 WNT1 WTIP
Column: 12864_2024_10508_MOESM4_ESM.xlsx-Sheet1-Unnamed_255

Genes (85): ATAD2B CCL25 CCS CDH11 CDKL4 CFAP45 CHD7 CHI3L2 CLCN3 CNGB3 CSK CSNK1A1 CWC27 CX3CL1 DCP1A DDX10 DDX52 DECR1 DGKH DIAPH2 FERD3L FGD3 FGD5 FLRT2 GLIS2 HHEX HIF1A HNRNPU IGF2R IKZF3 IRX6 JCHAIN KCND2 KCNJ13 KCNJ3 KCNK17 KIF2A KLF13 KLF8 KRT10 LRRK1 MAP3K8 MAPRE3 MECOM MESP2 MFSD12 MSRA MYH7 MYLK NANP NIPAL3 PADI2 PAK6 PARD3 PDE5A PDXP PFKL PGC PPARA PSD3 PTPN1 RAB21 RAB23 RAD50 RARA RNF2 RYR1 RYR2 SETD3 SIPA1L1 SLC15A4 SLC28A2 SLC4A11 SLC6A12 SLC9C1 SMARCA4 SRC SVIL TCF21 TCF3 TCF7L2 TLK1 WIPF2 WNT10A WWC1
Column: 12864_2024_10508_MOESM4_ESM.xlsx-Sheet1-Unnamed_256

Genes (84): ATAD5 CCL26 CD248 CDH12 CDKL5 CFTR CHIA CLCN4 CNNM1 CSNK1A1 CSNK1D CXXC1 DCP1B DDX11 DDX53 DERL1 DGKI DIAPH3 FEV FGD5 FGD6 FGF10 FN1 GMNN HIC2 HIVEP1 HOXA1 IGHMBP2 IKZF5 ISL1 KCND3 KCNJ4 KCNK17 KCNK4 KHDRBS1 KIF2B KLF14 KYAT1 LBX2 LRRK2 MAP3K9 MED12 MGA MSRB2 MYH9 MYLK2 NIPAL4 NOCT PADI3 PAN3 PCYT1B PDE6A PECAM1 PFKM PGPEP1L PPARD PSMF1 PTPN11 RAB22A RAB26 RALA RB1 RUNX2 RYR2 RYR3 SAXO6 SIK1 SIPA1L2 SLC17A8 SLC28A3 SLC33A2 SLC6A13 SMARCA5 SNAP25 SRGAP1 SYT1 TCF3 TEAD4 TGFB1I1 TLK2 TRPM4 WNT16 WWOX XIRP2
Column: 12864_2024_10508_MOESM4_ESM.xlsx-Sheet1-Unnamed_257

Genes (84): ATL1 CD4 CD70 CDH13 CENPE CHD1 CHID1 CHIT1 CLCN5 CNNM2 CSNK1D CSNK1G1 CYLD DDX18 DDX3X DDX54 DES DGKK DIO2 FEZF1 FGD6 FGF17 FN1 FRK GPBP1 HIF1A HIVEP2 HOXA10 ING2 INSM1 ISL2 KCNE1 KCNJ5 KCNK4 KCNK7 KIF2C KLF15 KLHDC2 KYAT3 LEF1 LYN MAP4K2 MEF2A MITF MSRB3 MYLK4 MYO10 NDUFS2 NME8 NMUR2 NT5DC2 PADI4 PBK PDE6C PDZD8 PEX7 PGAM1 PHEX PRICKLE1 PTN PTPN14 RAB23 RAB27A RALB RBM39 RYR3 SAMD13 SCN10A SIN3A SIPA1L3 SLC18A1 SLC2A13 SLC6A15 SMARCAD1 SRGAP2 SYT10 TEAD4 TFAP2B THRAP3 TMC1 TNIK WNT2 WWTR1 ZNF185
Column: 12864_2024_10508_MOESM4_ESM.xlsx-Sheet1-Unnamed_258

Genes (83): ACTN3 ATL2 CD93 CDH15 CERS1 CFAP45 CHD1L CHIT1 CHKA CLCN6 CNNM3 CSNK1G1 CSNK1G2 DDX20 DDX55 DENND1A DESI1 DGKZ DIS3L FGF1 FGF21 FIGLA FNIP1 FRMD5 GRHL1 HIVEP1 HLF HOXA13 INSM2 INSR JDP2 KCNE2 KCNJ6 KCNK7 KCNN1 KIF3A KLF2 KLHDC3 KYNU LHX1 MAK MAP4K3 MEF2B MIXL1 MTHFD1 MYO16 MYO3B NDUFS3 NT5DC4 ORAI2 PADI6 PCK1 PDE6H PGR PGRMC1 PIP PIP5K1A PLK1 PRICKLE2 PTPN23 PTTG1 RAB26 RAB27B RAN RCC2 SAMD7 SCN10A SCN11A SIRT1 SLC18A2 SLC30A1 SLC6A2 SLIT2 SMARCAL1 STAP1 SYT11 TFAP2B TFAP2C TMC2 TP53BP1 TP53RK WNT2B XPC
Column: 12864_2024_10508_MOESM4_ESM.xlsx-Sheet1-Unnamed_259

Genes (84): ACTN4 ATL3 CDA CDH16 CFTR CHD2 CHORDC1 CLCN7 CLN5 CNNM4 CNTF CSNK1G2 CSNK1G3 DAPK1 DDX21 DDX56 DENND1B DEUP1 DGUOK DLG1 FGF12 FLI1 FLRT3 FRY FSHB GRHL2 HIVEP2 HMBOX1 HOXA2 IQGAP2 IRF1 JUN KCNE3 KCNJ8 KCNN1 KCNQ4 KIF3B KLF3 LAMTOR1 LDB1 LHX2 MAP2K2 MAP4K4 MEF2D MKX MTHFD1L MYO19 N4BP2 NDUFV1 ORAI3 PAMR1 PDE1B PDE7A PDGFRA PHLDA1 PIP4K2A PITPNM1 PITRM1 PPP1R42 PRICKLE3 PTPRJ PURA RAB27A RAB28 RAP1A RELA SAP30L SCN11A SCN1A SIRT2 SLC1A1 SLC30A2 SLC6A20 SMAP2 SMC3 STK11 SYT12 TFAP2C TFAP2E TMC3 TP53BP2 TRIO WNT3 YAP1
Column: 12864_2024_10508_MOESM4_ESM.xlsx-Sheet1-Unnamed_260

Genes (85): AJUBA ATM CDADC1 CDH17 CHD1 CHD5 CHST15 CLK1 CLPB COASY CSNK1G3 CSNK2A2 CX3CL1 DAPK2 DDX24 DENND2A DGKD DHX15 DLG2 FGF13 FOS FST FURIN GAS6 GRHL3 HLF HMGA1 HOXA3 IRF2 IRS1 KCNE4 KCNIP3 KCNJ9 KCNQ4 KCNS1 KIF3C KLF4 LAMTOR2 LHPP LHX4 LOXL1 MAP2K3 MAP4K5 MEIS1 MLX MTHFD2 MYO1A NDUFV2 NEK1 OTOP1 PCDH1 PDE4A PDE7B PDGFRB PHLDA2 PIP4K2B PITPNM2 PLAT PRIM1 PRUNE1 PTPRK PZP RAB27B RAB29 RAP1B REPS1 RIGI SARNP SCN1A SCN2B SIX3 SLC1A2 SLC30A3 SLC6A3 SMC6 SOS2 STRADA SYT13 TFAP2E TFDP2 TMC5 TP73 TRPM6 WNT4 ZFPM2
Column: 12864_2024_10508_MOESM4_ESM.xlsx-Sheet1-Unnamed_261

Genes (83): ARPC1A ATP10A CDC42BPA CDH18 CHD1L CHD6 CHUK CLK2 CLPX COQ8A CSNK2A2 CTPS1 DAPK3 DDX25 DDX59 DENND2D DGKQ DHX35 DHX8 DLG3 FGF14 FOSL1 FYN GDF5 GSC HLX HMGB1 HOXB1 IRF4 IRS2 KCNE5 KCNK1 KCNS1 KCNS2 KIF4A KLF10 KLF5 LHX5 LOXL3 MAEA MAP2K4 MAPK1 MEIS2 MLXIP MTRR MYO1B NEK10 OTOP2 PCDH10 PDE4C PDE8A PDIK1L PHLDA3 PIWIL1 PKD2 PLAU PRIMPOL PSRC1 PTPRR RAB28 RAB2A RAB3GAP1 RAP2C RHOA SATB2 SCN2B SCN3A SLC10A6 SLC1A3 SLC30A4 SLC30A9 SLC6A4 SMG6 SPATA13 STRADB SYT14 TFDP2 TFE3 TMC7 TRIB1 TRPM7 WNT5A ZIC3
Column: 12864_2024_10508_MOESM4_ESM.xlsx-Sheet1-Unnamed_262

Genes (85): ARPC1B ATP10B CDC42BPG CDH19 CHD2 CHD7 CIT CLPB CMBL CPS1 CTPS1 CTPS2 CUL3 DCLK1 DDX31 DDX6 DENND3 DHX36 DISC1 DLG4 FGF10 FGF16 FOSL2 FZD1 FZR1 GH1 GSC2 HMBOX1 HMX1 HOXB13 IRF5 IRS4 KCNF1 KCNK10 KCNS2 KIF5A KLF11 KLF6 LHX6 LOXL4 MAP2K5 MAPK10 MCOLN1 MEOX1 MKRN2 MLXIPL MYO1C NCF1 NEK11 OTOP3 PCDH11X PDE6B PDE8B PDK2 PICALM PJA2 PLEK PLG PRKCA RAB11A RAB11FIP2 RAB29 RAB30 RAB3GAP2 RASEF RHOQ SBNO1 SCN3A SCN3B SLC13A5 SLC1A6 SLC30A5 SLC6A5 SMAD2 SMUG1 SRGAP1 STX4 SYT16 TFE3 TLX1 TMCO1 TRIB2 TTBK1 WNT5B ZMIZ1
Column: 12864_2024_10508_MOESM4_ESM.xlsx-Sheet1-Unnamed_263

Paper: PMC11167949 (part 10 of 24)
